Paper: PMC10092765
Gene lists read by software from the paper's tables and supplementary files (Rummagene). Names were converted to human gene symbols, whatever the organism studied; row order is not kept.

Column: ijbsv19p1925.nxml--Gene
Caption: Primer sequencesCPT1APerilipin 3FASNACSL1Lipin 1AceCS1SIRT1β-Actin
Genes (5): FASN, ACSL1, ACSS2, SIRT1, CPT1A
